Source: Rummagene, which extracts columns of genes from supplementary tables. Genes are given as human symbols even where the study used another organism, and not in the table's order.

Genes (12): CLEC4C CD8A MME CD2 CD9 CD58 TFRC ITGA2B CD7 FUT4 CD14 CD99
Column: cjh-36-04-265.nxml--FITC
Caption: 临床应用中，多数患者在免疫分型检测前，不知属于何种系列急性白血病。虽然细胞形态学检测联合细胞化学检测能初步判断AML或ALL，但对于ALL患者仍然无法判断是B、T或NK系列。对于AML患者，为了除外MPAL及MRD的检测，一些淋系标志如CD7、CD56、CD19仍然需要常规筛查。因此，往往需要筛查较多的抗体。为了利用相对较少的抗体，达到对各个亚型白血病进行较全面的检测，可以采用两步法，即首先利用较少的抗体，对患者进行筛查，确定患者是否为白血病及属于哪个系列；然后根据初步判定的系列，进行第二步检测，以对该系列白血病进行全面的检测及筛查MRD检测的标志。对于第一步筛查所使用的抗体，国际上多选用胞内的cCD3、cCD79a和cMPO，但是鉴于胞内抗原检测需要透膜处理，标记步骤较多及费时，影响因素也较多，并可能影响结果的准确性，在此提出以膜抗原为基础的两步法的抗体组合（**表6**  急性白血病免疫分型两步法参考抗体组合CD117CD34CD22λCD123cµCD13cCD3CD4CD1aCD64CD56Gly ACD42bCD304

Genes (9): NRP1 NCAM1 CD34 ANPEP FCGR1A KIT CD4 IL3RA CD22
Column: cjh-36-04-265.nxml--PE

Paper: PMC7342619
